Gene lists read by software from the paper's tables and supplementary files (Rummagene). Names were converted to human gene symbols, whatever the organism studied; row order is not kept.

Genes (19): TBC1D30, KLF9, HOMER1, RBBP4, SORL1, PVALB, NEFM, ITPR1, KCNA1, DCLK1, DNM3, OPCML, ATP2B2, SEMA7A, CNTNAP1, NMT2, LNPEP, NEFH, ABCD2
Column: bvaa136.nxml--Gene_Symbol
Caption: iterations the analysis converged on 8 independent factors (Fat 1-8) with Eigenvalues > 1.0 (**Table 3**)  Factorial Charge of TH Signaling Related Genes (Set #0) in Each FactorCARM1THRBKAT2BNCOR2NCOA3MED1SLC7A6NCOA2SLC16A2CREBBPNCOA6EP300NCOR1SLCO4A1THRADIO2DIO3SLCO1C1SMARCB1HRSLC7A5SLC16A10PPARGC1APPARGC1BNR0B1NCOA1NR0B2

Paper: PMC7575126
